Paper: PMC8602079
Gene lists read by software from the paper's tables and supplementary files (Rummagene). Names were converted to human gene symbols, whatever the organism studied; row order is not kept.

Column: Table_4.xlsx-Supplementary_Table_4-Unnamed_1
Caption: cancer samples. Detailed performance of each MMP in Oncomine database can be found in **Supplementary Tables S4**  Click here for additional data file
Genes (13): MMP11, MMP1, MMP14, MMP9, ILF3, MMP13, MMP2, MMP8, MMP10, MMP12, MMP7, MMP24, MMP3

Column: fonc-11-771099.nxml--MMPs
Caption: DFS, and PFS analyses for all MMPs ( Supplementary Figures S1 – S4 ; **Table 1**)  Association of the mRNA expression of MMPs with the prognosis of patients with colorectal cancerOverall survival (OS)HR (95% CI)MMP1MMP2MMP3MMP4MMP7MMP8MMP9MMP10MMP11MMP12MMP13MMP14MMP15MMP16MMP17MMP19MMP20MMP21MMP23aMMP23bMMP24MMP25MMP26MMP27MMP28
Genes (19): MMP21, MMP15, MMP26, MMP2, MMP12, ILF3, MMP1, MMP16, MMP10, MMP25, MMP9, MMP27, MMP7, MMP3, MMP28, MMP24, MMP13, MMP20, MMP8

Column: Table_6.xlsx-Supplementary_Table_6-Unnamed_1
Caption: patients with higher tumor stage were always high. Detailed information can be seen in **Supplementary Table S6**  Click here for additional data file
Genes (24): MMP14, MMP25, MMP7, ILF3, MMP23B, MMP8, MMP26, MMP16, MMP24, MMP11, MMP19, MMP12, MMP15, MMP2, MMP20, MMP21, MMP27, MMP9, MMP13, MMP10, MMP3, MMP28, MMP1, MMP17

Column: Table_5.xlsx-Supplementary_Table_5-Unnamed_1
Caption: of each MMP in Oncomine database can be found in Supplementary Tables S4 , **S5**  Click here for additional data file
Genes (7): MMP15, MMP19, MMP17, MMP24, MMP27, MMP25, MMP28
